Paper: PMC4437458 (part 1 of 2)
Gene lists read by software from the paper's tables and supplementary files (Rummagene). Names were converted to human gene symbols, whatever the organism studied; row order is not kept.

Column: 12864_2015_1580_MOESM13_ESM.xlsx-Sheet1-Unnamed_0
Genes (6): GDF11, MYL11, MYOT, PGAM2, RAD23B, TNNC2

Column: 12864_2015_1580_MOESM12_ESM.xlsx-genes_with_symbol-The_distributions_of_695_known_genes_probably_related_to_muscle_development
Genes (403): AARS1, ABRA, ACADM, ACSL6, ACTA1, ACTA2, ACTC1, ADAM19, ADCYAP1, ADGRA2, ADGRL2, AEBP1, AKT1, ALCAM, AMH, ANXA1, ANXA2, APLP2, APOD, APOE, APP, AQP1, AQP4, ARF4, ARG2, ARHGAP6, ARHGEF2, ARPC1B, ARPC2, ARRB2, ASNS, ASS1, ATIC, ATP1A1, ATP2A1, ATP2C1, BCL11A, BGLAP, BICDL1, BMP1, BMPER, BRD4, BTG1, CACNA2D1, CACNA2D2, CACNB1, CACNG1, CALCB, CALM1, CALR, CAPN2, CAPZB, CAV1, CAV2, CAV3, CCDC47, CCK, CCL21, CCN1, CCN2, CCNB1, CCNG1, CD164, CD36, CD74, CDH5, CDK5, CELF4, CENPF, CHD7, CHGA, CHRNB2, CHRND, CITED1, CKMT2, CLDN11, CNN2, CNN3, CNTN4, COL1A2, COL4A2, COL5A1, COL5A2, COL6A3, COPS3, CPE, CPS1, CRABP2, CRMP1, CRYAB, CSPG4, CSRP2, CST3, CTNNA1, CTNNA2, CTSL, CXCL10, DAB2, DAD1, DCN, DDR1, DES, DHCR24, DKK3, DLK1, DLL1, DMRT2, DMTN, DOK4, DOK5, DPF1, DPYSL5, DRD2, DSTN, DYRK1A, EBP, ECE2, EDNRA, EFNB3, EGF, EGR1, EIF2B5, EIF4A1, ENC1, ENG, EPB41L2, EPHA7, EPHB3, EPS8, ESRRA, EZR, FABP7, FAT1, FAU, FBN1, FBN2, FBXO32, FBXW4, FEM1B, FERMT2, FGFR2, FGFR4, FKBP4, FLNA, FLT3, FNBP1L, FOS, FOXA1, FOXO1, FRZB, FSCN1, FST, FYN, GAB1, GABRG2, GAD1, GATM, GDF11, GJA1, GJA4, GLRX3, GNAS, GPHN, GRB2, GRN, HMGB1, HMGB2, HMGCR, HNMT, HOXA3, HOXA5, HSP90AB1, HSP90B1, ID2, IGF2, IGFBP3, IGFBP4, IGFBP7, IGSF9, INA, INPPL1, IREB2, IRF1, ITGA7, ITGB1, ITM2C, JARID2, JPH4, KAZN, KIF5C, KLF2, KLF9, KLHL2, L1CAM, LAMB1, LDB3, LGALS1, LGI4, LMCD1, LMNA, LMO4, LMOD1, LRAT, LRP8, LTB, MAB21L1, MACF1, MAN2A1, MAP1B, MAP2, MAP2K1, MAPK9, MB, MBP, MDFI, MDGA1, MDK, MEA1, MEF2C, MEF2D, MGP, MMP14, MMP2, MSTN, MSX1, MTOR, MYBPC1, MYBPH, MYC, MYF6, MYH1, MYH2, MYH4, MYH6, MYH7, MYL1, MYL11, MYL6, MYLK2, MYO1C, MYO1E, MYOF, MYOG, MYOM1, MYOT, NCK2, NCOA6, NCOR1, NDP, NEFL, NEURL1, NKX6-1, NLGN3, NNAT, NPR1, NR4A2, NRAP, NREP, NSD1, NTRK1, OBSL1, OLFM3, OSR2, OTC, PAFAH1B1, PAX2, PBX3, PCDH8, PDLIM3, PDLIM5, PECAM1, PFN1, PGAM2, PIP5K1C, PLAT, PLAU, PLP1, PLXND1, PNMA1, PPP2R5B, PRDM12, PRKACA, PRKAR1A, PRKRA, PSEN2, PSMA6, PSMC3, PTCH1, PTGS1, PTK7, PTPRJ, PTPRO, PTPRZ1, PYGO2, RAB3A, RASA1, RBM38, RECK, ROBO3, RORC, RPL23, RPL26L1, RPL29, RPL32, RPL35, RPL5, RPL8, RPLP1, RPS10, RPS12, RPS16, RPS28, RPS3A, RPS4X, RPS6KA3, RPSA, RTN4, RXRG, RYR1, S100A6, S100A7, SALL1, SBK1, SCN4A, SCN8A, SCUBE1, SDC2, SEMA3B, SEMA6A, SEMA6C, SERPINE2, SERPINF1, SF3B1, SFRP2, SFRP4, SGCA, SH2B3, SHC1, SIX1, SLC8A3, SLIT2, SLMAP, SMARCA1, SMARCA5, SMO, SMPX, SMTN, SMYD1, SNTA1, SNTB1, SOD1, SORT1, SOX18, SOX2, SOX7, SOX9, SP3, SPP1, SPTB, SRF, STAT5B, STMN1, STMN2, SULF2, TAB1, TAGLN, TBX18, TCAP, TCF7L2, TFAP2A, TGFB3, THBD, THBS1, THBS3, THRA, THY1, TIMP2, TLN1, TMOD1, TNMD, TNNC1, TNNC2, TNNI1, TNNI2, TPM2, TPM4, TSPO, TXNIP, UBA52, UCHL1, ULK1, UNC45B, VASH1, VCAM1, VEGFA, VEZT, VLDLR, WNT4, XAB2, XIRP1, ZIC2, ZIC3, ZYX

Column: 12864_2015_1580_MOESM12_ESM.xlsx-genes_with_symbol-Unnamed_1
Genes (264): ABRA, ACADM, ACTA1, ACTA2, ACTC1, ACTR2, ADAM19, ADCYAP1, ADGRL2, AEBP1, AKT1, ALCAM, AMH, ANXA2, APOD, APOE, AQP1, AQP4, ARF4, ARG2, ARPC1B, ARPC2, ASNS, ATP1A1, ATP2A1, BMP1, BTG1, BTG2, CACNA2D1, CACNG1, CAPZB, CASP3, CAV3, CCL2, CCL21, CCN1, CCN2, CD36, CD74, CDH11, CDH5, CENPF, CHGA, CITED1, CKMT2, CLDN11, COL1A2, COL5A2, COMP, COPS3, CPE, CPS1, CRABP2, CRYAB, CSRNP1, CST3, CTSL, CXCL10, DAD1, DCN, DEAF1, DES, DESI2, DHCR24, DLK1, DOK4, DTNBP1, EBP, EDNRA, EFEMP1, EFNB3, EGF, EGR1, ENG, EPB41L2, EPHB3, ESRRA, FAT1, FAU, FBN2, FBXO32, FGFR2, FGFR4, FKBP4, FNBP1L, FOS, FOXP1, FOXP4, FSCN1, FST, GAD1, GJA1, GJA4, GLRX3, GNAS, GPX1, GRN, HDAC3, HECA, HMGB2, HNMT, HOPX, HOXA13, HOXA5, HOXD13, ICMT, ID2, IGF2, IGFBP5, IGFBP7, IGSF9, INA, IREB2, ITGA7, ITGB5, ITM2B, ITM2C, JARID2, KIF5C, LAMB1, LDB3, LEF1, LGR4, LHX2, LMCD1, LMNA, LMO4, LRAT, LRP6, MAP1B, MAP1S, MAP2, MAP2K1, MB, MBNL1, MDK, MEA1, MGP, MLH1, MMP14, MMP2, MSTN, MSX1, MTOR, MYBPC1, MYBPH, MYC, MYF6, MYH1, MYH2, MYH4, MYH6, MYH7, MYL1, MYL11, MYL6, MYLIP, MYLK, MYLK2, MYO18A, MYOF, MYOM1, NAB1, NEFL, NEURL1, NLE1, NME1, NME2, NNAT, NPPB, NRAP, NREP, NTRK1, OBSL1, OTC, PBX3, PDLIM3, PECAM1, PGAM2, PHYH, PLAT, PLAU, PLCD1, PLXND1, PNMA1, PSEN2, PSMA6, PTCH1, PTGS1, PTH, PTH1R, PTPRZ1, RAB3A, RBM19, RBP4, RPL23, RPL29, RPL32, RPL8, RPL9, RPLP1, RPS10, RPSA, RXRG, S100A7, SALL1, SBK1, SDC4, SDHA, SERPINE1, SERPINF1, SF3B1, SFN, SFRP2, SFRP4, SGCA, SGCD, SGCE, SLC8A3, SLMAP, SMARCA5, SMPX, SMTN, SOD1, SOD2, SOX7, SOX9, SPP1, SPTA1, SPTB, SRF, ST8SIA4, STC2, STMN1, STMN2, SULF2, TAGLN, TCAP, TFAP2A, TGFB3, THBD, THBS1, THBS3, THY1, TMOD1, TNFAIP1, TNMD, TNNC1, TNNC2, TNNI1, TNNI2, TNNI3, TPD52, TPM1, TPM2, TXNIP, UCHL1, UNC45B, UTP3, VCAM1, VLDLR, WLS, XAB2, XIRP1

Column: 12864_2015_1580_MOESM12_ESM.xlsx-genes_with_symbol-Unnamed_3
Genes (264): ACSL6, ACTA1, ACTA2, ACTC1, ADCYAP1, ADGRA2, AEBP1, ALCAM, ANXA2, APOD, APOE, APP, AQP1, ARG2, ARRB2, ASNS, ASS1, ATP2A1, ATP2C1, BCL11A, BICDL1, BMP1, CACNA2D1, CACNA2D2, CACNG1, CALCB, CALM1, CAPN2, CAV1, CAV2, CAV3, CCK, CCN1, CCN2, CCNG1, CD164, CD36, CD74, CDH5, CDK5, CELF4, CHGA, CHRNB2, CHRND, CITED1, CKMT2, CLDN11, CNN3, CNTN4, COL1A2, COL4A2, COL5A2, COL6A3, CPE, CPS1, CRABP2, CRMP1, CRYAB, CSPG4, CTNNA1, CTNNA2, CTSL, DCN, DDR1, DES, DKK3, DLK1, DMRT2, DMTN, DOK4, DOK5, DPF1, DPYSL5, DRD2, ECE2, EFNB3, EGR1, ENC1, EPB41L2, EPHA7, EPS8, FABP7, FBN2, FEM1B, FERMT2, FGFR2, FGFR4, FLNA, FLT3, FNBP1L, FOXA1, FST, GABRG2, GAD1, GATM, GDF11, GPHN, GRN, HMGCR, HNMT, HOXA3, HOXA5, ID2, IGF2, IGFBP3, IGFBP4, IGSF9, INA, INPPL1, ITGA7, ITGB1, JARID2, JPH4, KAZN, KIF5C, KLF2, KLHL2, L1CAM, LAMB1, LDB3, LGALS1, LGI4, LMCD1, LMNA, LMO4, LMOD1, LRAT, LRP8, LTB, MAB21L1, MAN2A1, MAP1B, MAP2, MAP2K1, MB, MDFI, MDGA1, MDK, MEF2C, MEF2D, MGP, MMP14, MMP2, MSTN, MSX1, MYBPC1, MYBPH, MYF6, MYH2, MYH6, MYH7, MYL1, MYL11, MYLK2, MYO1C, MYO1E, MYOF, MYOG, MYOM1, MYOT, NCOA6, NDP, NEFL, NKX6-1, NLGN3, NNAT, NPR1, NR4A2, NRAP, NREP, NTRK1, OBSL1, OLFM3, OSR2, OTC, PAX2, PBX3, PCDH8, PECAM1, PGAM2, PIP5K1C, PLAT, PLAU, PLP1, PLXND1, PNMA1, PPP2R5B, PRDM12, PRKACA, PRKAR1A, PRKRA, PSEN2, PTCH1, PTGS1, PTK7, PTPRJ, PTPRO, PTPRZ1, RAB3A, RASA1, RBM38, RECK, ROBO3, RPL5, RPL8, RPLP1, RPS12, RPS3A, RXRG, RYR1, S100A7, SALL1, SBK1, SCN8A, SCUBE1, SDC2, SERPINF1, SFRP2, SFRP4, SGCA, SH2B3, SHC1, SIX1, SLIT2, SMPX, SMTN, SMYD1, SNTB1, SORT1, SOX2, SOX9, SPP1, SPTB, STMN1, STMN2, SULF2, TAGLN, TBX18, TCAP, TCF7L2, TFAP2A, TGFB3, THBD, THBS1, THBS3, THY1, TIMP2, TLN1, TMOD1, TNMD, TNNC1, TNNC2, TNNI1, TNNI2, TPM2, TSPO, UCHL1, UNC45B, VCAM1, VEZT, WNT4, XIRP1, ZIC2, ZIC3

Column: 12864_2015_1580_MOESM12_ESM.xlsx-genes_with_symbol-Unnamed_4
Genes (41): ACTA1, APLP2, APOD, AQP4, ASNS, ATIC, BGLAP, CAPN2, CAV3, CCN2, CCNB1, CD36, CD74, CPS1, EGF, FBXO32, GJA1, HSP90B1, IGFBP3, MDK, MEA1, MTOR, MYH2, MYH7, NEURL1, NRAP, NSD1, OBSL1, PDLIM5, PECAM1, PTGS1, RPL29, RPS16, RPS28, RPS3A, S100A6, STMN2, TCAP, TNNI1, TPM2, TXNIP

Column: 12864_2015_1580_MOESM12_ESM.xlsx-genes_with_symbol-Unnamed_5
Genes (74): ACTA1, ACTA2, ACTC1, ADAM19, AKT1, ANXA2, APLP2, APP, ARHGAP6, ARPC2, ASNS, BGLAP, CACNA2D1, CALR, CAPZB, CCN2, CENPF, CHD7, COL5A2, COL6A3, CST3, CTSL, DAD1, DLL1, DOK4, EBP, EDNRA, EGF, EIF4A1, EPHB3, FBXW4, FLNA, GJA4, GLRX3, GNAS, HMGB1, IREB2, ITM2C, LMCD1, LMO4, MAP1B, MAP2K1, MEA1, MGP, MMP2, MTOR, MYBPH, MYL6, NEURL1, PECAM1, PFN1, PLAU, PSEN2, PTK7, RPL26L1, RPL29, RPL32, RPLP1, RPS10, RPS16, RPS4X, SF3B1, SLC8A3, SMARCA5, SMO, SOD1, SPP1, SRF, STMN2, TGFB3, TIMP2, TNMD, TNNI2, VASH1

Column: 12864_2015_1580_MOESM12_ESM.xlsx-genes_with_symbol-Unnamed_6
Genes (60): ACTA1, ACTA2, ACTC1, ADAM19, AKT1, ANXA1, APP, AQP1, ARF4, ARPC2, CACNG1, CAPZB, CCDC47, CCN2, CD36, COL6A3, COPS3, CST3, DAD1, DLK1, DLL1, EDNRA, EIF4A1, ENG, FNBP1L, FOS, FRZB, GJA4, GLRX3, GNAS, GRB2, IREB2, LMO4, MAPK9, MDFI, MDK, MMP14, MSTN, NEURL1, OBSL1, PFN1, PSMA6, RPL29, RPL32, RPL35, RPS10, RPSA, SF3B1, SGCA, SMARCA5, SOD1, SPP1, SRF, TAB1, TNMD, TNNC2, TXNIP, VEGFA, VLDLR, XAB2

Column: 12864_2015_1580_MOESM12_ESM.xlsx-genes_with_symbol-Unnamed_7
Genes (24): APOD, ARPC1B, ASNS, ATP2A1, CAV1, CITED1, CRABP2, EGR1, FOS, KLF9, MBP, MYH1, MYH2, MYH6, NNAT, OTC, PTGS1, S100A7, SFRP2, SPP1, TCAP, TNMD, VEGFA, XIRP1

Column: 12864_2015_1580_MOESM12_ESM.xlsx-genes_with_symbol-Unnamed_8
Genes (108): ACADM, ACTA1, ACTA2, ACTC1, ADAM19, ADGRL2, AKT1, ANXA1, ANXA2, APOD, APP, ARF4, ARHGEF2, ARPC1B, ARPC2, ATP1A1, BTG1, CACNB1, CAV2, CENPF, CKMT2, CNN2, CNN3, COL5A1, COL5A2, COL6A3, COPS3, CST3, DAB2, DAD1, DLK1, DLL1, EDNRA, EIF4A1, ENG, EPB41L2, EZR, FAT1, FBN1, FKBP4, FNBP1L, FOS, FSCN1, FYN, GAB1, GLRX3, GNAS, HSP90AB1, IREB2, ITM2C, LAMB1, LMCD1, LMO4, MAPK9, MB, MDFI, MMP14, MSTN, MTOR, MYBPH, MYH1, MYH2, NCOR1, NEURL1, NREP, PAFAH1B1, PDLIM3, PDLIM5, PLAU, PSMA6, PYGO2, RPL29, RPL32, RPL35, RPS10, RPSA, RTN4, SCN4A, SDC2, SEMA6A, SEMA6C, SERPINE2, SF3B1, SFRP2, SFRP4, SGCA, SLMAP, SMARCA1, SMO, SNTA1, SOD1, SOX7, SP3, SPP1, STMN1, TAB1, TGFB3, THBS3, THRA, THY1, TNMD, TNNC2, TPM4, UNC45B, VASH1, VEGFA, VLDLR, ZYX

Column: 12864_2015_1580_MOESM12_ESM.xlsx-genes_with_symbol-Unnamed_9
Genes (49): ABRA, ACTA1, ACTA2, ACTC1, ADGRA2, AEBP1, ATP2A1, BMPER, CCL21, CCN2, CD74, CKMT2, COL1A2, COL4A2, CSRP2, ESRRA, FBN2, FBXO32, FGFR4, FLNA, FRZB, FSCN1, HMGB2, IGFBP7, INPPL1, ITM2C, MACF1, MDK, MMP14, MYH1, MYOF, NCK2, NREP, OBSL1, PECAM1, PLXND1, RBM38, RPL29, RPSA, S100A6, SEMA3B, SERPINF1, SFRP2, SFRP4, SMO, SOD1, SOX18, STMN1, THY1

Column: 12864_2015_1580_MOESM12_ESM.xlsx-genes_with_symbol-Unnamed_10
Genes (52): AARS1, ACTC1, ANXA2, APOD, ARPC1B, BRD4, CALM1, COL1A2, COPS3, CRYAB, CSRP2, DHCR24, DYRK1A, EGF, ESRRA, FBXO32, FOS, FSCN1, INPPL1, LMCD1, MAP2K1, MB, MDK, MSTN, MTOR, MYC, MYH1, MYH2, MYH4, MYH6, MYL1, NREP, PDLIM3, PGAM2, PLXND1, PSEN2, PSMC3, RPL23, RPS6KA3, RXRG, SERPINF1, SFRP4, SLC8A3, SLMAP, STMN1, TCAP, THY1, TNNI1, TPM4, VASH1, XIRP1, ZIC3

Column: 12864_2015_1580_MOESM12_ESM.xlsx-genes_with_symbol-Unnamed_11
Genes (20): ACTA1, ACTA2, ACTC1, AMH, ANXA2, APOD, CXCL10, DHCR24, DSTN, FBN2, HMGB2, IGF2, LGALS1, MYBPH, NR4A2, RPS3A, STMN1, TCAP, TIMP2, TNNI1

Column: 12864_2015_1580_MOESM12_ESM.xlsx-genes_with_symbol-Unnamed_12
Genes (33): ACTA1, ACTA2, ACTC1, ARPC2, CCN2, COL1A2, CXCL10, EIF2B5, FAU, FBXO32, FOS, FOXO1, FSCN1, GLRX3, HSP90AB1, IRF1, LMOD1, MGP, MYBPH, MYH6, NEURL1, PSMA6, RORC, RPL29, RPL8, RPS10, RPS3A, STAT5B, UBA52, ULK1, VLDLR, XAB2, XIRP1

Column: 12864_2015_1580_MOESM12_ESM.xlsx-genes_with_symbol-Unnamed_13
Genes (127): ACTA1, ACTC1, ACTR2, ADCYAP1, ALCAM, AQP1, ASNS, CACNA2D1, CACNG1, CASP3, CAV3, CCN2, CD36, CDH11, CHGA, CITED1, CKMT2, CLDN11, COL5A2, CRYAB, CTSL, DES, DESI2, DHCR24, DLK1, DOK4, EDNRA, EFEMP1, EFNB3, EGR1, EPHB3, FAT1, FAU, FGFR2, FGFR4, FNBP1L, FOS, FOXP1, FOXP4, GAD1, GJA1, GJA4, HOPX, HOXA13, HOXD13, ID2, IGF2, IGSF9, INA, ITGA7, ITGB5, ITM2B, JARID2, KIF5C, LDB3, LEF1, LGR4, LHX2, LMO4, LRAT, MAP1S, MAP2, MAP2K1, MLH1, MSTN, MSX1, MTOR, MYBPC1, MYBPH, MYF6, MYH2, MYH6, MYH7, MYL1, MYL11, MYL6, MYLK, MYO18A, MYOM1, NEFL, NLE1, NME2, NPPB, NTRK1, OTC, PBX3, PECAM1, PGAM2, PLAT, PLAU, PLCD1, PNMA1, PTCH1, PTH, PTH1R, PTPRZ1, RAB3A, RPL8, RPLP1, RXRG, S100A7, SALL1, SBK1, SF3B1, SFN, SFRP4, SMPX, SMTN, SOX9, SPTA1, SPTB, STMN2, SULF2, TCAP, TFAP2A, THBS3, TMOD1, TNMD, TNNC1, TNNC2, TNNI2, TNNI3, TPM1, TPM2, UCHL1, UNC45B, WLS

Column: 12864_2015_1580_MOESM12_ESM.xlsx-genes_with_symbol-Unnamed_14
Genes (11): ACTA1, AEBP1, CCN2, COMP, CPS1, DLK1, MGP, MYH2, NRAP, STMN2, THBD

Column: 12864_2015_1580_MOESM12_ESM.xlsx-genes_with_symbol-Unnamed_15
Genes (43): ACTA1, ACTA2, ACTC1, ADAM19, AKT1, ARPC2, BMP1, CAPZB, CCN2, CST3, DAD1, DEAF1, DLK1, EBP, EGF, EGR1, ENG, FNBP1L, FOS, GLRX3, GNAS, HOPX, IGFBP5, IREB2, ITM2C, LMO4, MAP2K1, MSTN, RBP4, RPL29, RPL32, RPL9, RPS10, RPSA, SF3B1, SGCA, SLC8A3, SMARCA5, SPP1, TGFB3, THBS3, TPD52, XAB2

Column: 12864_2015_1580_MOESM12_ESM.xlsx-genes_with_symbol-Unnamed_16
Genes (37): ACTA1, ACTA2, ACTC1, ADAM19, ARPC2, CACNG1, CCN2, CST3, DAD1, DLK1, EBP, EGR1, FOS, GLRX3, HDAC3, HOPX, LRP6, MSTN, NEURL1, PECAM1, PSMA6, RPL29, RPL32, RPS10, RPSA, SF3B1, SGCA, SGCD, SPP1, SRF, THBS3, TNNC2, TNNI1, TPM2, TXNIP, VLDLR, XAB2

Column: 12864_2015_1580_MOESM12_ESM.xlsx-genes_with_symbol-Unnamed_17
Genes (21): ACTA2, ACTC1, APOD, ARPC1B, ASNS, CCL21, CITED1, EBP, FOS, MAP1B, MGP, MYBPH, MYH1, MYH2, NNAT, PTGS1, RPSA, S100A7, SPP1, THBS3, TNNC1

Column: 12864_2015_1580_MOESM12_ESM.xlsx-genes_with_symbol-Unnamed_18
Genes (51): ACADM, ACTA1, ACTA2, ACTC1, AKT1, ANXA2, APOD, APOE, AQP4, ARF4, ASNS, ATP1A1, ATP2A1, CKMT2, COMP, CRABP2, CST3, CXCL10, DLK1, ESRRA, FBN2, ITM2C, LMCD1, MAP1B, MB, MDK, MMP14, MMP2, MSTN, MYH1, MYH2, MYH6, NNAT, PHYH, PSEN2, RPL29, RPL32, RPS10, SDHA, SF3B1, SFRP2, SFRP4, SGCA, SLMAP, SOD2, SPP1, STMN1, TCAP, THBS3, THY1, TNMD

Column: 12864_2015_1580_MOESM12_ESM.xlsx-genes_with_symbol-Unnamed_19
Genes (78): ABRA, ACTA1, ACTA2, ACTC1, ADGRL2, AEBP1, ASNS, ATP1A1, BTG1, BTG2, CCL2, CCL21, CCN1, CD74, CDH5, CENPF, CKMT2, COL1A2, COL5A2, CPE, CRYAB, CSRNP1, CXCL10, DCN, DTNBP1, EGF, EPB41L2, EPHB3, FBN2, FBXO32, FKBP4, FOS, FOXP1, FSCN1, FST, GRN, HECA, HMGB2, HNMT, HOXA5, IGFBP7, LAMB1, LMCD1, LMNA, MDK, MEA1, MMP2, MSTN, MYBPH, MYC, MYLIP, MYOF, NAB1, NME1, NREP, PDLIM3, PLCD1, PLXND1, RPL23, RPL29, SERPINE1, SERPINF1, SFRP2, SFRP4, SGCE, SOD1, SOX7, ST8SIA4, STMN1, TAGLN, THBS1, THY1, TNMD, TPD52, UTP3, VCAM1, WLS, XIRP1

Column: 12864_2015_1580_MOESM12_ESM.xlsx-genes_with_symbol-Unnamed_20
Genes (52): ACTA1, AMH, ARPC1B, ATP1A1, CACNA2D1, CCL2, CCN1, CENPF, COMP, COPS3, CRABP2, CRYAB, CSRNP1, CTSL, DLK1, EGF, EGR1, HECA, ICMT, LMCD1, LMNA, MB, MBNL1, MDK, MSTN, MYBPH, MYC, MYH1, MYH4, MYH6, MYL1, MYL11, MYLK2, MYO18A, NLE1, NME1, NREP, OBSL1, RBM19, RPL23, SDC4, SERPINF1, SPTB, STC2, STMN1, TAGLN, TCAP, THBS1, THY1, TNFAIP1, UTP3, XIRP1

Column: 12864_2015_1580_MOESM12_ESM.xlsx-genes_with_symbol-Unnamed_21
Genes (11): ABRA, ACTA1, ACTA2, ACTC1, ASNS, CXCL10, GPX1, MYH4, RPL29, SGCD, SOD1

Column: 12864_2015_1580_MOESM12_ESM.xlsx-genes_with_symbol-Unnamed_22
Genes (11): ACTA1, ACTA2, ACTC1, APOD, ARG2, EGR1, MYH6, RPL29, SGCD, TNMD, TXNIP

Column: 12864_2015_1580_MOESM5_ESM.xlsx-TC30vsTC40-Symbol
Genes (757): ABCA1, ABCA3, ABCC8, ABCG4, ABL1, ACADL, ACADSB, ACKR1, ACLY, ACRV1, ACSL4, ACSL6, ACSS2, ACTA1, ACTA2, ACTC1, ACTR1A, ADAMTS15, ADCY5, ADCYAP1, ADGRA2, ADSS1, AEBP1, AFDN, AFTPH, AHI1, ALCAM, AMPD1, ANGPTL2, ANK3, ANKRD55, ANO6, ANXA2, AP3M2, APOD, APOE, APP, AQP1, ARAF, ARG2, ARHGEF12, ARHGEF3, ARHGEF9, ARRB2, ASIC1, ASNS, ASPHD2, ASS1, ATAD1, ATAT1, ATCAY, ATP13A2, ATP1A3, ATP1B1, ATP1B4, ATP2A1, ATP2A2, ATP2C1, ATP5MG, ATP6V1A, ATP6V1C1, ATP6V1D, ATP6V1E1, ATP6V1G2, ATP9A, AUTS2, B2M, B3GAT1, B4GALT1, B4GALT6, BCL11A, BEX1, BGN, BICC1, BICDL1, BLTP3B, BMP1, BNIP3L, BTBD1, C1QTNF3, C1QTNF6, C1R, C1S, CA3, CABLES2, CACNA2D1, CACNA2D2, CACNG1, CALB2, CALCB, CALM1, CALU, CAMK2G, CAMKV, CAPN2, CAPN6, CARMIL1, CARTPT, CAV1, CAV2, CAV3, CBLN2, CBLN4, CCDC136, CCDC80, CCDC82, CCK, CCL4, CCN1, CCN2, CCNG1, CCNI, CD164, CD36, CD59, CD74, CD82, CDCA7, CDH5, CDH9, CDHR4, CDK5, CDKN1B, CDO1, CELF3, CELF4, CEND1, CEP70, CFL2, CHGA, CHGB, CHRNB2, CHRND, CIB2, CILP2, CITED1, CKM, CKMT2, CLDN11, CLDN6, CLN3, CLU, CLVS2, CMYA5, CNN1, CNN3, CNTN4, COL14A1, COL15A1, COL1A1, COL1A2, COL21A1, COL27A1, COL4A2, COL5A2, COL6A2, COL6A3, COMT, COQ10A, CPE, CPEB2, CPS1, CPT1C, CPXM1, CRABP1, CRABP2, CRMP1, CRYAB, CSPG4, CTIF, CTNNA1, CTNNA2, CTSH, CTSK, CTSL, CTTNBP2NL, CXCL14, CYBRD1, CYP51A1, CYRIB, DCN, DDR1, DDX24, DES, DGKZ, DHRS4, DIRAS3, DISP3, DKK3, DLG3, DLK1, DLL3, DMRT2, DMTN, DNAJA1, DOCK9, DOK4, DOK5, DPF1, DPP10, DPP4, DPYSL5, DRD2, DST, DTWD1, DTX3, DTX4, DYNC1I2, ECE2, ECEL1, EDN3, EEF2K, EFEMP2, EFNB3, EGR1, EHD4, ELK3, ELMO2, EMILIN1, EML5, EMP3, ENC1, ENO3, ENPEP, ENTPD3, ENTPD4, EPB41L2, EPHA7, EPS8, FABP7, FAM177A1, FAP, FASN, FBN2, FBXL19, FCAR, FCHO1, FEM1B, FERMT2, FGFR2, FGFR4, FITM1, FKBP9, FLNA, FLNC, FLT3, FN1, FNBP1L, FOLH1, FOXA1, FRMD6, FST, GABARAPL1, GABBR1, GABRG2, GAD1, GAD2, GALNT10, GATM, GDF11, GDPD5, GET1, GMIP, GMPR, GOT1, GPC2, GPC4, GPHN, GPRASP2, GRIA2, GRIA4, GRID1, GRN, GSDME, GSTA4, GUSB, HADH, HADHA, HBB, HBE1, HEBP1, HERC1, HIPK3, HKDC1, HLTF, HMGCLL1, HMGCR, HNMT, HOXA3, HOXA5, HS3ST2, HSD17B8, HSPE1, HSPH1, HTRA3, ICA1, ID2, IGF2, IGFBP3, IGFBP4, IGFBP6, IGSF1, IGSF21, IGSF9, IKBIP, INA, INPP5B, INPP5F, INPPL1, IQGAP2, ITGA5, ITGA7, ITGB1, JARID2, JPH4, KAZALD1, KAZN, KCNAB1, KCNC3, KCNIP1, KCNT1, KHDRBS3, KHNYN, KIF1C, KIF20A, KIF21B, KIF2C, KIF3A, KIF5C, KIFAP3, KIFC1, KLC2, KLF10, KLF13, KLF2, KLHDC8A, KLHL14, KLHL2, KLK1, KMT2E, KRT4, KRT8, L1CAM, L3MBTL3, LAMB1, LDB3, LGALS1, LGI4, LHX3, LIMK2, LMCD1, LMNA, LMO3, LMO4, LMOD1, LMOD2, LPCAT4, LRAT, LRFN2, LRFN3, LRP11, LRP12, LRP8, LTB, LUM, LY6G6F, LYPD1, MAB21L1, MACROH2A2, MAGI1, MAGI3, MAL2, MAMDC4, MAN2A1, MAP1B, MAP1LC3A, MAP2, MAP2K1, MAP6, MAP7D2, MAPK10, MAPK6, MAPKAPK3, MAT2A, MATN2, MB, MBD4, MDFI, MDGA1, MDGA2, MDK, MEF2C, MEF2D, MEGF9, MEST, MFGE8, MFSD2A, MFSD6, MGAT5B, MGLL, MGMT, MGP, MID2, MKRN1, MMGT1, MMP14, MMP2, MOSPD1, MRI1, MSMO1, MSTN, MSX1, MTCH1, MTF2, MTMR7, MXI1, MYBPC1, MYBPH, MYCBP2, MYF6, MYH2, MYH6, MYH7, MYL1, MYL11, MYLK2, MYO1C, MYO1E, MYO5A, MYOF, MYOG, MYOM1, MYOT, MYOZ1, NCALD, NCOA6, NDP, NDUFB9, NDUFS2, NEFL, NFATC2, NKX6-1, NLGN3, NNAT, NOVA2, NPC2, NPEPL1, NPR1, NPY, NR4A2, NRAP, NREP, NTRK1, NTRK2, NUAK1, NUDT14, NUP210, OAT, OBSL1, OCA2, OLFM2, OLFM3, ORMDL1, OSR2, OTC, OXR1, P2RY11, P3H1, P3H3, P3H4, P4HA2, PACSIN3, PALM, PALMD, PANK1, PANX2, PAX2, PBX3, PCDH17, PCDH8, PDCD4, PDE4A, PDIA6, PDLIM1, PDZD4, PEA15, PECAM1, PEG10, PFKM, PGAM2, PGM1, PGRMC1, PGRMC2, PHACTR3, PHF11, PHLPP1, PIK3IP1, PIK3R3, PIP5K1C, PITPNM3, PLAC9, PLAGL1, PLAT, PLAU, PLCD4, PLD2, PLEKHA6, PLEKHD1, PLIN3, PLP1, PLTP, PLXNC1, PLXND1, PNCK, PNMA1, PNOC, POGK, POPDC3, POU2F1, PPFIA3, PPIL4, PPP1R14A, PPP1R14B, PPP1R3C, PPP2CB, PPP2R5B, PPP2R5E, PRDM12, PRKACA, PRKAR1A, PRKRA, PRPH, PRR5, PSAP, PSEN2, PSIP1, PTCH1, PTGS1, PTK7, PTPN5, PTPRJ, PTPRO, PTPRZ1, PWWP3B, PXDN, RAB11A, RAB33A, RAB34, RAB3A, RAPGEF6, RASA1, RASGEF1B, RBM38, RBP1, RECK, REM1, RGS2, RGS4, RHOJ, RNASE4, RND3, RNF181, RNF44, ROBO3, RPL5, RPL8, RPLP1, RPS12, RPS13, RPS3A, RPS6KL1, RUNDC3A, RUNX1T1, RUSC1, RXRG, RYR1, S100A11, S100A7, SALL1, SAMD4A, SARAF, SBK1, SCAMP1, SCARA3, SCD, SCD5, SCG2, SCG3, SCG5, SCN8A, SCUBE1, SCUBE2, SDC2, SELENOM, SERF2, SERPINF1, SERPINH1, SEZ6L, SEZ6L2, SFRP2, SFRP4, SGCA, SH2B3, SHC1, SIDT1, SIRT3, SIX1, SKOR1, SKP2, SLC13A4, SLC15A2, SLC16A3, SLC1A1, SLC1A4, SLC1A5, SLC22A15, SLC29A1, SLC30A3, SLC38A1, SLC38A5, SLC7A1, SLC7A10, SLF1, SLIT2, SMAP2, SMPX, SMTN, SMYD1, SNAP23, SNAP91, SNCA, SNCB, SNTB1, SNX32, SORT1, SOX2, SOX9, SPARC, SPATA7, SPATS2L, SPEF1, SPG21, SPOCK3, SPP1, SPTB, SPTBN2, SPTLC2, SQLE, SREBF2, SST, ST3GAL4, ST6GAL1, STAC2, STK26, STMN1, STMN2, STX12, SUCLG2, SUGP2, SULF2, SV2A, SV2B, SYBU, SYN1, SYNJ1, SYNPO2, SYP, SYT1, SYT13, SYT3, SYTL2, TAB3, TAC3, TAGLN, TANGO2, TBC1D14, TBC1D4, TBX18, TCAP, TCF7L2, TEC, TERF2IP, TES, TFAP2A, TFAP2B, TGFB3, THBD, THBS1, THBS3, THY1, TIMP1, TIMP2, TLN1, TM6SF1, TMEM132B, TMEM132C, TMEM151A, TMEM151B, TMEM59, TMEM59L, TMEM63A, TMEM63B, TMOD1, TMPRSS5, TNFAIP6, TNFRSF1A, TNFSF12, TNMD, TNNC1, TNNC2, TNNI1, TNNI2, TNNT1, TNS2, TNXB, TPM2, TRAM1, TRERF1, TRIM2, TRIM36, TRIM55, TSHZ2, TSPAN9, TSPO, TTC3, TUBA4A, UBQLN1, UCHL1, UGCG, UNC45B, USP13, USP28, USP7, VAT1, VAT1L, VCAM1, VCAN, VEZT, VGLL3, WDR47, WDR48, WIPI1, WNT4, XIRP1, XIRP2, XPO4, YWHAB, YWHAQ, ZFYVE19, ZIC1, ZIC2, ZIC3, ZNF197, ZNF250, ZNF48, ZNF608, ZSWIM6

Column: 12864_2015_1580_MOESM5_ESM.xlsx-TC40vsTC55-Symbol
Genes (132): ACSL4, ACTA1, ADAMTS10, ADAMTSL4, ADCY2, AGPAT2, ALG11, APLP2, APOD, AQP4, ARPP19, ASNS, ATIC, B2M, BAG3, BEX1, BGLAP, BTBD3, CA3, CAPN2, CAV3, CCN2, CCNB1, CCNL1, CD34, CD36, CD74, CEP70, CGAS, CILP2, CLN3, CMYA5, COPB1, CPS1, CRK, CTSK, DDX24, DLGAP5, DTX4, EGF, EIF1AY, EMC4, ERH, FABP4, FBXO32, FGL2, GALNT10, GAPDH, GGA3, GJA1, GPC4, GUSB, HABP2, HBB, HEATR5B, HEBP1, HSD17B12, HSP90B1, IGFBP3, LAMP2, LUM, M6PR, MCM7, MDK, MEA1, MELK, MRPL18, MRPS11, MTHFD1, MTOR, MYH2, MYH7, NDUFB9, NEK6, NELFB, NEURL1, NOL9, NR2F6, NRAP, NSD1, NUDT14, OBSL1, OTUB1, PDHB, PDLIM5, PEBP4, PECAM1, PLA2G7, POPDC3, PRKAA2, PRSS12, PSMC1, PTGS1, PUS1, RACK1, RBP1, RCSD1, RPL29, RPS13, RPS16, RPS28, RPS3A, S100A6, SAR1B, SCARA3, SCYL1, SDHB, SFT2D1, SPARCL1, SSRP1, STIM1, STK16, STMN2, TBC1D10B, TCAP, TIMM23, TMEM59, TMSB10, TMUB1, TNFRSF12A, TNNI1, TPM2, TSPAN9, TUBA1B, TUBGCP3, TXNIP, TXNL4A, VCAN, VPS28, WHR1, WIPI1, ZNF134
